Gene lists read by software from the paper's tables and supplementary files (Rummagene). Names were converted to human gene symbols, whatever the organism studied; row order is not kept.

Genes (5): F11 F9 F10 F12 F8
Column: 42003_2021_1674_MOESM4_ESM.xlsx-Sheet1-Unnamed_1
Caption: enable tailoring of the auditing framework to other biomedical applications (Supplementary Notes 1 and **2**)  Supplementary Data 2

Genes (5): F5 ATP5PF F2 F3 F7
Column: 42003_2021_1674_MOESM3_ESM.xlsx-Sheet1-Unnamed_1
Caption: code to enable tailoring of the auditing framework to other biomedical applications (Supplementary Notes **1**)  Supplementary Data 1

Paper: PMC7876113
